Paper: PMC9125140
Source: Rummagene, which extracts columns of genes from supplementary tables. Genes are given as human symbols even where the study used another organism, and not in the table's order.

Column: main.nxml--Case_number
Caption: levels were reported to be elevated in only one patient with Gaucher disease (C12) (**Table 3**)  Detailed data of patients with positivity in immune deficiency parametersC1C2C3C4C5C6C7C8C9C10C11C12C13C14C15C16C17C18C19C20C21C22C23C24C25C26C27C28C29C30C31C32C33C34C35C36C37C38
Genes (20): C5, NUCLEOLIN, C4A, POLR3F, POLR3E, MIEN1, C7, BBS9, C9, C6, C3, TBL1XR1, CD82, PLAC8, POLR3H, C12orf57, C2, CKLF, SUPT20H, POLR3G
